Paper: PMC4108507
Gene lists read by software from the paper's tables and supplementary files (Rummagene). Names were converted to human gene symbols, whatever the organism studied; row order is not kept.

Column: v1.xml-Table_1-Symbol
Genes (13): CHERP DDX3Y DHX15 DHX8 DHX9 DOCK9 EEA1 EIF2S1 ELAVL1 MAVS NUDCD1 TFIP11 UPF1
